Paper: PMC12247420
Gene lists read by software from the paper's tables and supplementary files (Rummagene). Names were converted to human gene symbols, whatever the organism studied; row order is not kept.

Column: 12859_2025_Article_6197.nxml-Table_2-RBP
Genes (14): TIA1, MOV10, ZC3H7B, EWSR1, TAF15, FUS, SRSF1, ALKBH5, TIAL1, HNRNPC, PUM2, PTBP1, QKI, CAPRIN1
